Paper: PMC4482623 (part 6 of 41)
Source: Rummagene, which extracts columns of genes from supplementary tables. Genes are given as human symbols even where the study used another organism, and not in the table's order.

Column: pone.0130743.s008.xls-Top_15-Unnamed_4
Genes (973): ABL1 ABRAXAS2 ACTB ACTN4 ACTR1A ACVR1 AFDN AFF2 AGAP2 AHCTF1 AHI1 AHR AKAP8 AKT1 ALOX5 ALX4 ALYREF AMOTL1 ANAPC2 ANAPC5 ANAPC7 ANKRD37 AP2B1 APC APEX1 APLP2 APP APPL1 AR ARID1A ARID1B ARIH2 ASH2L ATF2 ATF4 ATF7IP ATM ATN1 ATP1A1 ATP6V1A ATXN1 ATXN2 ATXN3 AURKA AURKB BACH1 BAP1 BARX2 BAX BCL10 BCL2 BCL6 BCLAF1 BCR BIRC2 BMAL1 BMI1 BMPR2 BPTF BRAF BRCA1 BRCA2 BRD7 BTBD10 BTRC BUB1 BUB1B BUB3 CACNA1C CACNB3 CACYBP CAMK2D CAND2 CAPN2 CAPZA1 CARM1 CASK CASP3 CATSPER1 CAV1 CAV3 CAVIN1 CBL CBLB CBX1 CBX4 CBX5 CBX8 CCAR1 CCNA2 CCNB1 CCND1 CCNE1 CCT2 CCT4 CCT5 CD2AP CD40 CDC23 CDC37 CDC40 CDC5L CDCA8 CDH1 CDH2 CDK4 CDK6 CDKN1A CDKN1B CDON CDX1 CDX2 CEBPA CEBPB CEP152 CEP170 CEP290 CEP43 CERS2 CETN2 CFL1 CFTR CHCHD3 CHD4 CHEK2 CIITA CISH CITED4 CLOCK CLP1 CLTC CNOT3 CNOT7 CNOT8 COPS2 COPS5 COPS8 COTL1 CPNE1 CPSF6 CREB1 CREB3L4 CREBBP CRK CRNKL1 CRY1 CRY2 CRYAB CSNK1A1 CSNK1E CSNK2A1 CSNK2A2 CTBP1 CTBP2 CTCF CTCFL CTNNB1 CTNND1 CUL3 CUL4B CUL5 CXXC1 CYLD DAB1 DAG1 DAXX DAZAP2 DBP DCTN2 DDB1 DDX1 DDX24 DDX4 DDX41 DDX5 DFFB DGKZ DHX9 DLG1 DLG4 DLL1 DLX1 DLX5 DMAP1 DMD DMRTC2 DNAJB6 DNM2 DNMT1 DNMT3A DNMT3B DPF2 DUSP3 DVL1 DVL2 DYNC1H1 DYNLL1 E2F1 EDC4 EED EEF1A1 EGFR EGR2 EHMT2 EIF3G EIF3L EIF5A ELAVL1 ELOA ELOB ELOC EMX1 EMX2 EP300 EPAS1 EPC1 EPM2A EPS15 EPS15L1 ERBB2 ERCC3 ERCC8 ESPL1 ESR1 ESRRA ESRRB ESRRG ETV6 EWSR1 EYA1 EYA3 EZH2 FANCC FANCD2 FANCL FBXO32 FBXW7 FCHO2 FGFR1 FHL2 FIZ1 FLNA FLNB FLT1 FMN1 FMR1 FOS FOXH1 FOXO1 FOXP1 FOXP3 FRS2 FUS FYN FZR1 GADD45A GADD45B GATA1 GATA3 GATA4 GATA6 GATAD2A GATAD2B GJA1 GLI1 GLI2 GLI3 GMEB2 GMNN GNAI2 GNB1 GNB2 GNL3 GPBP1 GPS2 GRB2 GRIK1 GRIN1 GRIN2A GRIN2B GSC GSK3B GSTP1 GTF2A1 GTF2A1L GTF2B GTF2E1 GTF2E2 GTF2H2 GTF3C1 GTF3C2 GTF3C5 GTF3C6 GTPBP4 H1-1 H1-2 H1-4 H2AC20 H2AC21 H2AC25 H2AX H2BC21 H3-3A HADHA HAND1 HCFC1 HDAC1 HDAC2 HDAC3 HDAC5 HDAC7 HELZ HES6 HESX1 HHEX HIF1A HIPK2 HIRA HMGA2 HNF1A HNF4G HNRNPA0 HNRNPA1 HNRNPA2B1 HNRNPAB HNRNPC HNRNPD HNRNPF HNRNPH1 HNRNPK HNRNPL HNRNPM HNRNPU HOMER1 HOMER2 HOXA1 HOXA10 HOXA11 HOXA2 HOXA9 HOXB8 HOXC12 HOXC4 HOXD12 HOXD13 HSP90AB1 HSPA1B HSPA5 HSPA8 HSPA9 HSPB1 HSPH1 HTT HUWE1 ID2 ID3 IFRD1 IGF2BP3 IGHMBP2 IK IKBKB IKBKG IKZF1 ILF3 INCENP INVS IQCB1 IQGAP1 IRAK1 IRAK3 IRF4 IRF7 IRF8 IRF9 IRS1 ITGB1 ITPR1 ITSN1 IVNS1ABP JADE1 JAK1 JAK2 JARID2 JDP2 JUN JUNB KAT2A KAT2B KAT5 KAT8 KDM2B KDR KEAP1 KHDRBS1 KIF4A KIT KL KLF10 KLF4 KPNA1 KPNA3 KPNA4 KPNA6 KPNB1 KRT8 L3MBTL2 LAS1L LBR LCK LDB1 LDB2 LEF1 LEO1 LGALS3 LHX2 LHX9 LIG3 LIMK1 LIN54 LIN7C LIPC LMNA LMO2 LMX1B LPXN LRP5 LRP6 LRPPRC LRRK2 LUC7L MAD1L1 MAD2L1 MAD2L2 MAFB MAFK MAP2K1 MAP2K4 MAP2K7 MAP3K2 MAP3K7 MAPK1 MAPK14 MAPK3 MAPK8 MAPKAPK2 MAPT MARK2 MATR3 MAX MBD3 MBP MCM10 MCM2 MCM5 MCM6 MCM7 MDC1 MDM2 MECP2 MED16 MED17 MED21 MED30 MED31 MEF2C MEIS1 MEIS2 MEN1 MEOX1 MEOX2 MIS12 MITF MIXL1 MKI67 MLLT1 MLLT10 MMS19 MORF4L1 MRE11 MSH6 MSL1 MSX1 MSX2 MTA1 MTA2 MTF2 MYB MYBBP1A MYC MYCN MYO6 MYO7A MYOCD MYOD1 MYOG MZF1 NACA NACC1 NANOG NAP1L1 NAP1L2 NBR1 NCOA1 NCOA2 NCOA3 NCOR1 NCOR2 NDC80 NDEL1 NDN NDUFA13 NEDD4 NEDD4L NEDD8 NEK9 NEO1 NET1 NEUROD1 NFATC1 NFATC3 NFATC4 NFE2 NFE2L2 NFKB1 NFKB2 NFKBIA NFKBIZ NGFR NGLY1 NHERF1 NIFK NKRF NKX2-1 NKX2-2 NKX2-3 NKX2-5 NONO NOP14 NOS1 NOS2 NOTCH1 NOTCH4 NPHP4 NPM1 NPM3 NR0B1 NR0B2 NR1H3 NR1H4 NR3C1 NR4A1 NR5A1 NR6A1 NRIP1 NSD1 NSD2 NSMCE3 NUB1 NUCLEOLIN NUP107 NUP188 NUP214 NUP62 NUP88 NUP98 NXF1 NXT1 NXT2 OCLN OGT OLIG1 OLIG2 OTX2 PABPC1 PAFAH1B1 PAFAH1B2 PAK1 PARK7 PARP1 PAWR PAX3 PAX6 PBRM1 PBX1 PBX2 PBX3 PBX4 PCBD1 PCBP1 PCDH15 PCM1 PCNA PDGFRB PDS5A PDX1 PDZK1 PER1 PFN1 PHB2 PHC1 PHC2 PHF10 PHF20 PIAS1 PIAS2 PIAS3 PIK3C2A PIK3R1 PIN1 PITX2 PKM PKNOX1 PLCB1 PLCG1 PLEKHO1 PLK1 PLRG1 PML POGZ POLD1 POLD3 POLK POLR1A POLR1B POLR2A POLR2B POLR2C POLR2H POLR2I POLR3E POU2F1 POU5F1 POU6F1 PPARA PPARD PPARG PPARGC1A PPP1CA PPP1CB PPP1CC PPP1R10 PPP2CB PPP2R5A PRDM16 PRDX1 PRKAA1 PRKACA PRKACB PRKCZ PRKDC PRMT1 PRMT5 PRNP PRP4K PRPF19 PRPF40A PRPF6 PRPF8 PSEN1 PSEN2 PSMB5 PSMC3 PSMC4 PSMC5 PSME3 PTBP1 PTGES3 PTGIR PTK2B PURA PWP1 RAC1 RAC2 RACK1 RAD18 RAD21 RAD23B RAD50 RAD51 RAF1 RAG1 RAI14 RAN RANBP2 RANGAP1 RARA RARB RARG RASSF1 RB1 RBBP4 RBBP7 RBL1 RBL2 RBM39 RCOR1 REL RELA RERE REST REV1 RFPL4A RFX4 RGS7BP RGS9 RHEB RHOA RIF1 RIN1 RING1 RIPK1 RMI1 RNF10 RNF14 RNF2 RNF4 ROR2 RORB RPA1 RPA2 RPA3 RPGRIP1L RPL23 RPL4 RPL6 RPLP0 RPS3 RPS3A RPS6KA3 RPSA RRP12 RRP1B RRP9 RSBN1 RTN4 RUNX1 RUNX1T1 RUNX2 RUVBL1 RUVBL2 RXRA RXRB RXRG RYBP RYK RYR2 SALL4 SAP30 SEC13 SERBP1 SERTAD1 SET SETDB1 SF1 SF3A1 SF3A2 SF3A3 SF3B1 SF3B2 SF3B3 SFN SFPQ SGF29 SGO2 SH2B1 SH3KBP1 SHC1 SHH SHOC2 SHPRH SIAH1 SIAH2 SIN3A SIN3B SIRT1 SIX1 SKIL SLC34A1 SLF1 SMAD1 SMAD2 SMAD3 SMAD4 SMAD5 SMARCA1 SMARCA2 SMARCA4 SMARCB1 SMARCC1 SMARCC2 SMARCD1 SMARCE1 SMC1A SMC3 SMC4 SMC5 SMC6 SMCHD1 SMN1 SMURF1 SND1 SNRNP70 SNRPB SNRPC SNRPD1 SNRPD3 SNW1 SOCS1 SOD1 SOX10 SOX15 SOX2 SOX6 SOX8 SOX9 SP1 SP2 SP7 SPI1 SPOP SQSTM1 SRF SRP68 SRP72 SRRM1 SRY SSB SSBP2 SSBP3 SSRP1 STAG2 STAM2 STAT1 STAT2 STAT3 STAT5A STAT6 STK38 STK4 STRAP STUB1 STX1A SUDS3 SUFU SUMO1 SUMO2 SUMO3 SUPT5H SUZ12 SYCP2 SYNCRIP TAF15 TAF1B TAL1 TARDBP TBL1XR1 TBP TBX1 TBX21 TCERG1 TCF12 TCF21 TCF3 TCF4 TCF7L1 TCP1 TDG TERF1 TERF2 TET1 TET2 TFIP11 TGFBR1 THRAP3 THRB THY1 TIAL1 TIMELESS TIMM50 TLE1 TLE4 TLE5 TLN1 TLR4 TLX3 TMF1 TMPO TNFAIP3 TNFRSF1A TNPO1 TOP2A TOP3A TOX3 TP53 TPR TPX2 TRAF2 TRAF6 TRIM11 TRIM24 TRIM27 TRIM28 TRIM33 TRIM35 TRIM63 TRIM69 TRIP12 TRIP13 TRPS1 TRRAP TSC1 TSC22D3 TSEN15 TSG101 TSR1 TUBA1A TUBG1 UBA2 UBC UBE2C UBE2E1 UBE2E3 UBE2I UBE2L3 UBE2N UBE2W UBE4B UBP1 UBQLN1 UBQLN2 UBTF UCHL1 UFD1 UHRF1 UIMC1 USF1 USP2 USP8 VANGL2 VAX2 VCP VDR VEZF1 VHL VIM WAS WDR5 WIZ WWP2 WWTR1 XAB2 XIAP XPO1 XPO4 XRCC5 XRCC6 YAP1 YBX1 YWHAB YWHAE YWHAZ YY1 ZBTB16 ZBTB3 ZBTB33 ZFP42 ZFPM1 ZIC2 ZMYM2 ZNF219 ZNF292 ZSCAN2 ZWINT

Column: pone.0130743.s008.xls-Top_15-Unnamed_5
Genes (974): ABCF1 ABRAXAS2 ACIN1 ACTL6A ADD1 ADNP ADRM1 AEBP2 AFDN AGO2 AGPAT5 AHCTF1 AHR AKAP8 ALX4 ALYREF ANAPC7 ANKRD37 ANLN ANP32B ANXA5 APEX1 APPL1 APRT AQP1 AQR AR ARHGAP35 ARID1A ARID1B ARID3B ARID5B ASCC3 ASH2L ATAD2 ATF2 ATF3 ATP6V0A1 ATR ATRX ATXN2 ATXN2L BAZ1A BAZ1B BCL10 BCL11B BCL3 BCLAF1 BCOR BECN1 BIRC3 BMAL1 BMI1 BMP2K BNC2 BOP1 BPTF BRAF BRD7 BRD8 BRMS1 BTRC BUB1B BUB3 BYSL CACNA1C CACYBP CAD CALR CAMK1 CAND1 CAND2 CAPN2 CARM1 CASP9 CBL CBLB CBR1 CBX2 CBX4 CBX5 CBX8 CCAR1 CCNA2 CCNB1 CCND1 CCND3 CCNE1 CCNG1 CCNT1 CD2BP2 CDC5L CDK4 CDK6 CDK9 CDKN1A CDKN1B CDX2 CEBPA CEBPB CEBPZ CERS2 CFL1 CHD1 CHD5 CHD7 CHD8 CHEK2 CHMP1A CIITA CITED4 CLIC1 CLK3 CLOCK CNOT3 COIL COPG1 COPS2 COPS3 COPS5 COPS8 CPNE1 CPSF1 CPSF2 CPSF3 CPSF6 CREB3L4 CREBBP CRNKL1 CRY1 CSE1L CSNK1D CSNK1E CSNK2A1 CSNK2A2 CSRP2 CTBP1 CTBP2 CTCF CTNND1 CUL4B CUL7 CXADR CXXC5 DAB2 DCAF1 DDB1 DDX1 DDX17 DDX18 DDX19A DDX21 DDX24 DDX27 DDX39A DDX3X DDX41 DDX42 DDX47 DDX5 DDX50 DDX51 DDX52 DDX54 DDX56 DFFB DHX15 DHX33 DHX36 DIDO1 DIMT1 DIS3 DKC1 DMAP1 DMRT2 DNAJA2 DNAJB6 DNMT1 DNMT3A DNMT3B DNMT3L DNTTIP1 DNTTIP2 DPY30 DUSP1 DUSP3 E2F1 E2F4 EBNA1BP2 EED EEF1A1 EEF1A2 EFTUD2 EGFR EGR2 EHMT1 EHMT2 EID1 EIF2S1 EIF3A EIF3E EIF3G EIF3K EIF3L EIF4A3 EIF4EBP1 EIF5A EIF6 ELAVL1 ELOC ELP1 EMG1 ENY2 EP300 EP400 EPC1 EPN1 EPS15L1 ERBB2 ERCC3 ERCC8 ERG ESRRA ESRRB ETS1 ETS2 EWSR1 EXOSC10 EXOSC4 EXOSC6 EYA1 EZH1 EZH2 FAF1 FANCD2 FANCI FBL FBXO11 FBXO32 FCF1 FEN1 FERMT2 FIZ1 FLT1 FLT3 FMR1 FOS FOXO3 FOXP1 FOXP3 FOXP4 FRG1 FTO FTSJ3 FUS FXR1 GADD45B GATA1 GATA3 GATA4 GATA6 GATAD2A GATAD2B GBP2 GCH1 GEMIN7 GET3 GFI1B GHR GLI1 GLI2 GLI3 GNL3 GNL3L GOLPH3 GPBP1 GPX4 GRB2 GRHL2 GSC GSTP1 GTF2B GTF2E1 GTF2E2 GTF3C1 GTPBP4 H1-2 H1-4 H2AC20 H2AC21 H2AC25 H2AX H2BC14 H3-3A HADHA HCFC1 HDAC1 HDAC2 HDAC5 HDAC7 HDAC9 HDGF HDLBP HELLS HELZ HES1 HIF1A HIP1 HIRA HMGB2 HNF1A HNF1B HNRNPA0 HNRNPA2B1 HNRNPAB HNRNPC HNRNPD HNRNPF HNRNPK HNRNPL HNRNPLL HNRNPM HNRNPU HNRNPUL2 HOXA1 HOXA2 HOXA9 HOXC4 HP1BP3 HSPA4 HSPA8 HSPH1 HUWE1 IARS1 ID2 IFRD1 IGF2BP1 IGF2BP2 IGF2BP3 IK IKBKB IKBKG IKZF1 ILF2 ILF3 IMP3 IMP4 IMPA1 IMPDH2 INTS1 INTS3 INTS4 INTS7 INTS8 IPO4 IPO5 IPO7 IPO9 IRAK1 IRF1 IRF5 IRF7 IRF8 IRS1 ISG20L2 ITCH JADE1 JARID2 JDP2 JUN JUNB KAT5 KAT8 KDM2B KDM6A KIF18B KIF20B KIT KLF10 KLF13 KLF2 KLF4 KLF5 KLF6 KMT2B KMT2C KPNA1 KPNA3 KPNA4 KPNA6 KPNB1 KRR1 KRT18 L3MBTL2 LAS1L LBR LDB1 LEF1 LEO1 LGALS1 LIG1 LIG3 LRPPRC LUC7L LUC7L2 MAGOH MAK16 MAN1A2 MAP3K2 MAP3K7 MAPKAPK2 MARK2 MATR3 MAX MBD2 MBD3 MBP MBTD1 MC4R MCM10 MCM2 MCM4 MCM5 MCM6 MCM7 MDM2 MDM4 MDN1 MECP2 MED1 MED14 MED15 MED16 MED17 MED19 MEF2C MEN1 MGA MITF MKI67 MLLT10 MLLT3 MNT MORF4L1 MRE11 MRTO4 MSH2 MSH3 MSH6 MSX2 MTA2 MTF2 MTREX MVP MYB MYBBP1A MYCBP2 MYCN MYOD1 MYOG MYSM1 NAB2 NACA NACC1 NANOG NAP1L1 NAT10 NBN NCAPD2 NCAPD3 NCOA1 NCOA2 NCOA3 NCOA5 NCOR2 NDC1 NEDD4 NEIL2 NFATC1 NFKB1 NFKB2 NFKBIA NFYA NGFR NGLY1 NHP2 NIFK NIPBL NKRF NKX2-1 NKX2-5 NKX3-2 NOC3L NOC4L NOL10 NOL11 NOL6 NOM1 NONO NOP10 NOP14 NOP2 NOP58 NOTCH1 NPM3 NR0B1 NR0B2 NR1H3 NR1H4 NR3C2 NR5A1 NRIP1 NRM NSD1 NSD2 NUB1 NUCLEOLIN NUFIP2 NUMB NUP107 NUP133 NUP155 NUP160 NUP188 NUP214 NUP85 NUP88 NUP93 NUPR1 NUSAP1 NVL NXF1 NXN OLA1 OTX2 PABPC1 PAK2 PARD6A PARP1 PATZ1 PAX3 PAX6 PAX7 PBRM1 PCBD1 PCBP1 PCBP2 PCGF1 PCGF2 PCGF5 PCGF6 PCNA PDC PDCD11 PDGFRA PDGFRB PDLIM1 PDS5A PDS5B PDX1 PEG3 PELI1 PELP1 PER1 PES1 PEX1 PHC1 PHC2 PHF12 PHF20 PHF5A PIAS1 PIAS2 PIAS3 PICALM PIK3C2A PIK3R1 PIN1 PIP4K2C PKM PKNOX1 PLCB1 PLRG1 PML PNN PNO1 POGZ POLD1 POLI POLK POLR1A POLR1B POLR2A POLR2B POLR2H POU5F1 PPAN PPARA PPARG PPARGC1A PPHLN1 PPIE PPIG PPIL2 PPP1CA PPP1CB PPP1R10 PPP1R7 PPP2R5A PPP2R5C PRDX1 PRKAA1 PRKAG1 PRKCZ PRKDC PRMT1 PRMT5 PRP4K PRPF19 PRPF6 PRPF8 PRUNE1 PSIP1 PSMA2 PSMA5 PSMA6 PSMA7 PSMB2 PSMB3 PSMB4 PSMB5 PSMC1 PSMC2 PSMC3 PSMC4 PSME3 PSMG2 PSPC1 PTBP1 PTEN PTPN14 PUF60 PWP2 RAB3GAP1 RAC2 RAD21 RAD23B RAD50 RAG1 RAN RANBP2 RARA RARS1 RBBP4 RBBP7 RBL2 RBM14 RBM17 RBM19 RBM28 RBM39 RBM5 RBM8A RBMXL2 RCC2 RCL1 RCOR1 RCOR2 REL RELA RELB RERE REST REV1 REXO2 RFC1 RFC2 RFC4 RFC5 RHEB RHOC RIF1 RING1 RNF10 RNF11 RNF111 RNF14 RNF2 RORC RPA1 RPL10 RPL23 RPL23A RPL3 RPL4 RPL5 RPL6 RPL9 RPLP0 RPN2 RPS10 RPS14 RPS24 RPS25 RPS27 RPS3 RPS3A RPS6KA3 RPS6KA4 RPS6KA5 RPS9 RPSA RRP12 RRP15 RRP1B RRP9 RRS1 RTN4 RUNX1 RUNX2 RUVBL1 RUVBL2 RXRA RXRB RYBP RYK SAE1 SALL1 SALL3 SALL4 SAP130 SAP30BP SART1 SATB2 SEC13 SENP2 SENP3 SERBP1 SERTAD1 SERTAD2 SETDB1 SETX SF1 SF3A1 SF3A2 SF3A3 SF3B1 SF3B2 SF3B3 SFN SFPQ SGO2 SH3BP4 SHOC2 SHPRH SIAH2 SIN3A SIN3B SIRT1 SIX1 SKI SKIL SLC25A10 SLC2A1 SLTM SMAD1 SMAD2 SMAD3 SMAD7 SMARCA1 SMARCA4 SMARCAD1 SMARCB1 SMARCC1 SMARCC2 SMARCD1 SMARCD3 SMARCE1 SMC1A SMC2 SMC3 SMC4 SMC5 SMCHD1 SMN1 SMU1 SMURF1 SMYD1 SNAI1 SNCAIP SND1 SNRPD1 SNRPD3 SNRPF SNRPG SNW1 SNX6 SOCS1 SON SOX10 SOX15 SOX2 SP1 SP3 SPI1 SRP68 SRRM1 SRRT SRY SSB SSBP3 SSRP1 STAG1 STAG2 STAM2 STAT1 STAT2 STAT3 STAT5A STK38 STK4 STON2 STRAP STUB1 SUDS3 SUMO1 SUMO2 SUPT16H SUPT5H SUPT6H SUZ12 SVIL SYMPK SYNCRIP TAF1 TAF15 TAF9 TAL1 TARDBP TBL3 TBP TBX21 TBX3 TBX5 TBX6 TCERG1 TCF12 TCF21 TCF3 TCF4 TCF7L1 TCF7L2 TENT2 TERT TET1 TET2 TEX10 TFDP1 TFIP11 THRA THRAP3 THRB TIAL1 TIMELESS TIMM50 TJP2 TLE1 TLX3 TMF1 TMPO TNFAIP3 TNK2 TNPO1 TNPO3 TOP1 TOP2A TOP2B TOX3 TPT1 TRAF6 TRERF1 TRIM24 TRIM25 TRIM27 TRIM28 TRIM33 TRIM35 TRIM63 TRIP12 TRPS1 TRRAP TSC22D3 TSEN15 TSG101 TSR1 TXNL1 U2AF1 U2AF2 UBA2 UBC UBE2C UBE2I UBE2N UBE2Z UBE3C UBE4B UBP1 UBR4 UBTF UCHL1 UCHL5 UFD1 UHRF1 UIMC1 UMPS UNC45A UPF1 URB1 USP21 USP48 USP7 USP8 UTP18 UTP20 UTP6 VEZF1 VPS25 VPS36 VPS72 WAPL WDR12 WDR18 WDR3 WDR33 WDR43 WDR5 WDR82 WIZ WRNIP1 WTAP WWP2 WWTR1 XAB2 XIAP XPO1 XPO4 XPO5 XPO7 XPOT XRCC1 XRCC5 XRCC6 XRN2 YAP1 YBX1 YEATS4 YLPM1 YWHAB YY1 ZBTB16 ZBTB2 ZBTB33 ZBTB34 ZBTB43 ZCCHC8 ZFP42 ZFP91 ZFPM1 ZFR ZIC3 ZMYM2 ZNF219 ZNF292 ZSCAN10

Column: pone.0130743.s008.xls-Top_15-Unnamed_6
Genes (969): ACTL6A ACTL6B ACTR10 ACTR1A ACTR1B ACVR1 ADD1 ADRM1 AEBP2 AGO2 AHCTF1 AHI1 AICDA AKAP8 AKT1 AKT2 AKT3 ALX4 ALYREF AMFR ANAPC1 ANAPC10 ANAPC11 ANAPC13 ANAPC2 ANAPC4 ANAPC5 ANAPC7 ANXA5 APBB1 APEX1 APLP2 APRT AQR ARID1A ARID1B ARID3B ARL2 ASCL1 ASCL3 ASH2L ASXL1 ATF4 ATM ATRX ATXN2 ATXN3 AURKB AXIN1 AXIN2 BAP1 BARX2 BAX BAZ1A BAZ1B BCAS2 BCL11B BCL2 BCLAF1 BCOR BECN1 BIRC2 BLM BMAL1 BMI1 BRAF BRCA1 BRCA2 BRD7 BRD8 BRMS1 BTBD10 BTRC BUB1 BUB1B CACNG2 CAMK1 CAMK2D CAPN2 CAPZA1 CAPZA2 CARM1 CASP3 CBL CBLB CBX1 CBX2 CBX4 CBX5 CBX7 CBX8 CBY1 CCAR1 CCNC CCND1 CCND2 CCND3 CCNE1 CCNG1 CCNT1 CCT5 CD40 CDC16 CDC20 CDC23 CDC27 CDC5L CDCA5 CDH17 CDH2 CDK4 CDK5 CDK5R1 CDK6 CDK9 CDKN1A CDKN1B CDX2 CDX4 CEBPA CEBPB CEP350 CEP43 CERS2 CETN2 CFL1 CHD1 CHD3 CHD4 CHD5 CHD7 CHD8 CLOCK COPS2 COPS3 COPS4 COPS5 COPS6 COPS7A COPS7B COPS8 COTL1 CPSF6 CREBBP CRNKL1 CRY1 CRY2 CSF1R CSNK1E CSNK2A1 CSNK2A2 CSNK2B CTBP1 CTBP2 CTCF CTNNB1 CTNNBIP1 CTNND1 CTR9 CUL3 CUL4B CUL5 CWC15 CXXC5 DAB2 DAG1 DAXX DBP DCAF1 DCTN1 DCTN2 DCTN4 DCTN5 DCTN6 DDB1 DDX1 DDX18 DDX20 DDX21 DDX27 DDX42 DDX47 DDX5 DHX15 DHX9 DIDO1 DKC1 DLG2 DLX1 DLX2 DLX5 DMAP1 DMD DNAJB11 DNAJB6 DNAJC5 DNMT1 DNMT3A DNMT3B DNMT3L DPF2 DSN1 DTL DUSP1 DUSP3 DYNC1H1 DYNC1I2 DYNC1LI1 DYNC1LI2 DYNLL1 DYNLL2 DYNLRB1 E2F1 E2F6 EBNA1BP2 ECSIT EDNRA EED EEF1A2 EEF1D EFTUD2 EGFR EGLN3 EGR1 EHMT1 EHMT2 EID1 EIF2S1 EIF3A EIF3E EIF3G EIF3K EIF4ENIF1 EIF5A EIF6 ELL ELOA ELOB ELOC EME1 EP300 EP400 EPC1 EPS15 EPS8 ERBB2 ERCC3 ESR1 ESRRA ESRRB ETS2 EWSR1 EYA1 EZH1 EZH2 FADD FANCD2 FANCI FAS FBL FBXL3 FBXO3 FBXO32 FBXW7 FCHO2 FIZ1 FLNC FLT1 FOS FOSB FOXA1 FOXH1 FOXO3 FOXP3 FOXQ1 FUS FXR1 FZD1 FZD10 FZR1 GAB2 GADD45A GADD45B GATA1 GATA4 GATA6 GATAD2A GATAD2B GBP2 GFI1B GHR GLI1 GLI3 GNAO1 GNB1 GNG2 GNL3 GPBP1 GPS1 GRAP2 GRB2 GRHL2 GRIK2 GRIK3 GRIK4 GRIN1 GRIN2A GRIN2B GRIN2C GRM1 GRM5 GSC GSK3B GTF2B GTF2E1 GTF2E2 GTPBP4 H1-1 H1-2 H1-4 H2AC20 H2AC21 H2AC25 HAND1 HAND2 HAUS1 HAUS2 HAUS4 HAUS7 HAUS8 HCFC1 HCLS1 HDAC1 HDAC2 HDAC3 HDAC6 HDAC7 HDAC9 HELLS HHEX HIF1A HMGB2 HNF1A HNF1B HNRNPA0 HNRNPA1 HNRNPAB HNRNPF HNRNPH2 HNRNPK HNRNPU HNRNPUL2 HOMER1 HOMER2 HOMER3 HOPX HOXA6 HOXA9 HOXB13 HOXB8 HOXD3 HP1BP3 HSPA1B HSPA2 HSPA4 HSPA5 HSPA8 HSPA9 HTT ID2 ID3 IGF2BP1 IK IKBKB IKBKG IKZF1 IKZF3 IL1R1 ILF2 ILF3 ILK INTS1 INVS IPO9 IQCB1 IRAK1 IRF5 ISL1 ISL2 ITCH ITGA6 ITGB1 ITPR1 JAK2 JARID2 JDP2 JMJD1C JUN KAT2A KAT2B KAT8 KATNA1 KATNB1 KDM2B KEAP1 KIF4A KIF5B KIFAP3 KIT KLF10 KLF13 KLF4 KLF5 KMT2A KMT2C KNL1 KNTC1 KPNA1 KPNA3 KPNA6 KPNB1 KRT1 KRT10 KRT14 KRT16 KRT2 KRT5 KRT73 KRT8 KRT9 L3MBTL2 LAS1L LBR LDB1 LDB2 LEF1 LEO1 LGALS3 LHX2 LHX4 LHX9 LIMS1 LMNA LMNB1 LMO1 LMO4 LMX1A LMX1B LRP1 LRP5 LUC7L2 MAD1L1 MAD2L1 MAD2L1BP MAD2L2 MAFB MAFK MALT1 MAP3K2 MAPK6 MAPKAPK2 MARK2 MATR3 MBD2 MBD3 MBIP MBTD1 MCM3 MDM2 MDM4 MECP2 MECR MED14 MED15 MED23 MED24 MED4 MEF2C MEIS1 MEIS2 MEIS3 MEN1 MEOX1 MGA MIS12 MITF MIXL1 MKS1 MLLT3 MLXIPL MNT MORC3 MORF4L1 MRE11 MRFAP1 MSH2 MSH6 MSX1 MSX2 MTA1 MTA2 MTF2 MUC1 MUS81 MXD1 MXI1 MYB MYBBP1A MYOD1 MYSM1 MZF1 NACC1 NANOG NBN NBR1 NCK1 NCOA1 NCOA2 NCOA3 NCOR1 NDC80 NDEL1 NDN NEDD4 NEK2 NEK9 NEUROG1 NEUROG2 NFATC1 NFE2 NFE2L2 NFKB2 NFKBIA NFKBIB NGFR NGLY1 NHLRC1 NIPBL NKX2-5 NKX3-2 NOL6 NONO NOP14 NOP2 NOP58 NOTCH2 NOTCH3 NOTCH4 NPHP1 NPHP4 NPLOC4 NPM1 NR0B1 NR1H4 NR3C2 NR5A2 NRIP1 NSD2 NSL1 NSUN2 NTRK1 NUB1 NUCLEOLIN NUDC NUF2 NUMA1 NUP107 NUP133 NUP155 NUP160 NUP188 NUP214 NUP37 NUP43 NUP62 NUP85 NUP88 NUP93 NUP98 NUPR1 NUSAP1 NVL NXF1 NXT1 OGT OTX2 PABPC1 PABPC4 PAF1 PAFAH1B1 PARD6A PARP1 PARP2 PARVA PATJ PATZ1 PAX3 PAX5 PAX6 PBRM1 PBX1 PBX3 PBX4 PCBD1 PCBD2 PCGF1 PCGF2 PCGF5 PCGF6 PCM1 PCNA PDGFRB PDS5A PDS5B PER1 PER3 PFN1 PGR PHB2 PHC1 PHC2 PHF12 PHF20 PHF5A PIAS1 PIK3R1 PIN1 PITX1 PKM PKNOX1 PKNOX2 PLCB1 PLEK PLK1 PLRG1 PML PNO1 POGZ POLI POLK POLR1B POLR1E POLR2A POLR2B POLR2H POU2F1 POU5F1 PPARA PPARG PPARGC1A PPIE PPIG PPIL1 PPP1CA PPP1CC PPP1R10 PPP1R9B PPP2CB PPP2R3C PPP3CA PRDM16 PRDX5 PRKAA1 PRKAG1 PRKDC PRMT5 PRNP PROP1 PRPF19 PRPF31 PRPF6 PRPF8 PRUNE1 PSMA2 PSMB4 PSMB5 PSMC1 PSMC3 PSMC4 PSMD10 PTEN PTK2 PTPN6 PTPRC PURA PYGO1 RAB3B RACK1 RAD21 RAD23B RAD51 RAE1 RAF1 RAI14 RAN RANBP2 RANGAP1 RAP1A RARA RARS1 RB1 RBBP4 RBBP7 RBM14 RBM39 RELA RELB REST REV1 RFC4 RFC5 RGS3 RHOD RHOJ RIF1 RING1 RIPK1 RMI1 RMI2 RNF11 RNF111 RNF2 RNF7 RORC RPA2 RPL5 RPL6 RPLP0 RPS27 RPS7 RRP12 RRP1B RSL1D1 RUNX1 RUNX2 RUVBL1 RUVBL2 RXRA RYBP S1PR1 SAE1 SALL1 SALL3 SALL4 SAP130 SART1 SCMH1 SCNN1B SEC13 SEH1L SENP2 SENP6 SERTAD2 SET SETDB1 SETX SF1 SF3A1 SF3B1 SF3B2 SF3B3 SFPQ SGCA SGCB SGCD SGO2 SH2B1 SH2B2 SHC1 SHH SHOC2 SIAH2 SIN3A SIN3B SIRT1 SIX1 SIX3 SKI SKIC8 SLA2 SLC6A3 SLF1 SMAD1 SMAD2 SMAD3 SMAD4 SMAD5 SMAD9 SMARCA1 SMARCA2 SMARCA4 SMARCB1 SMARCC1 SMARCC2 SMARCD1 SMARCD3 SMARCE1 SMC1A SMC1B SMC3 SMURF1 SNAI1 SNAP23 SNAPC5 SNRNP200 SNRNP40 SNRPB SNRPC SNRPD1 SNRPD3 SNRPF SNRPG SNW1 SOCS1 SOCS7 SOD1 SOX10 SOX2 SP1 SP3 SPC24 SPC25 SQSTM1 SRF SRRM2 SS18L1 SSB SSBP2 SSBP3 SSRP1 STAG1 STAG2 STAM2 STAT1 STAT2 STAT3 STAT5A STAT5B STK38 STOML3 STUB1 SUDS3 SUFU SUMO1 SUMO2 SUMO3 SUPT16H SUPT5H SUPT6H SUZ12 SYF2 SYK SYN1 SYNCRIP TAF10 TAF1A TAF1B TAF1C TAF6 TAF9 TAL1 TARDBP TBL1X TBL1XR1 TBP TBX5 TBX6 TCF12 TCF3 TCF4 TCF7L2 TDG TEAD1 TEAD2 TEAD3 TET1 TET2 TEX10 TFDP1 TFIP11 TGFBR1 THRA THRAP3 THRB TIMELESS TIPIN TLE1 TLE4 TLE5 TLR4 TMF1 TNFAIP3 TNFRSF1A TNPO1 TOP1 TOP2A TOP2B TOP3A TOPBP1 TOX4 TPT1 TRAF2 TRAF6 TRIM24 TRIM27 TRIM28 TRIM35 TRRAP TSG101 TTN TUBA1A TUBA1B TUBB TUBG1 TUBGCP2 TUBGCP3 UBA2 UBC UBE2I UBE2N UBE4B UBQLN1 UBR5 UBTF UFD1 UHMK1 UHRF1 USP16 USP2 USP8 VAMP2 VCP VEZF1 VHL VRK3 WAPL WDR18 WDR33 WDR5 WEE1 WIZ WNT7B WWP2 WWTR1 XAB2 XPC XPO1 XPO4 XRN2 YAF2 YAP1 YBX1 YEATS4 YWHAB YWHAE YY1 ZAP70 ZBTB16 ZBTB2 ZBTB43 ZCCHC8 ZEB1 ZFP42 ZFPM1 ZFR ZMYM2 ZNF219 ZW10 ZWINT

Column: pone.0130743.s008.xls-Top_15-Unnamed_7
Genes (981): AATF ABCF1 ABRAXAS2 ABT1 ABTB1 ACLY ACTL6A ACTL6B ADD1 ADRM1 AEBP2 AHCTF1 AIMP1 AKT3 ALG2 AMFR ANAPC1 ANAPC10 ANAPC11 ANAPC13 ANAPC2 ANAPC4 ANAPC5 ANAPC7 ANP32B ANP32E ANXA5 AP3B2 APEX1 APRT AQR AR ARFGAP2 ARID1A ARID1B ARL2 ASCC3 ASF1A ASH2L ASXL1 ATF2 ATF4 ATM ATP6V0A1 ATR ATRX ATXN2 ATXN2L ATXN3 AURKA AXIN1 BAP1 BARX2 BAX BAZ1A BAZ1B BCAS2 BCL11B BCL2 BCLAF1 BECN1 BIN1 BLM BMAL1 BOP1 BPTF BRAF BRCA1 BRCA2 BRD7 BRD8 BTBD10 BTRC BUB1 BUB1B BUB3 BYSL C1QBP CACYBP CAD CAND1 CAPN2 CARM1 CASP3 CASP8 CBX1 CBX2 CBX5 CBX8 CCAR1 CCNC CCNE1 CCNG1 CCNH CCNT1 CCS CD2BP2 CDC16 CDC23 CDC27 CDC40 CDC5L CDC6 CDCA5 CDCA8 CDK5 CDK5R1 CDK9 CEBPZ CEP290 CETN2 CFL1 CHAF1B CHD1 CHD4 CHD7 CHMP5 CLOCK CLP1 CLPX CNBP CNOT2 CNOT3 CNOT6L CNOT7 CNOT9 COG5 COPS2 COPS3 COPS4 COPS5 COPS6 COPS7A COPS7B COPS8 COTL1 CPSF1 CPSF2 CPSF3 CPSF6 CREB1 CREBBP CRNKL1 CRY1 CRY2 CSE1L CSNK1A1 CSNK1E CSNK2A1 CSNK2A2 CSNK2B CSTF3 CTBP1 CTBP2 CTCF CTNNBL1 CTR9 CUL3 CUL4B CUL5 CWC15 DAP3 DCAF1 DDB1 DDX1 DDX17 DDX18 DDX20 DDX21 DDX27 DDX41 DDX42 DDX46 DDX47 DDX5 DDX54 DDX56 DGKZ DHX15 DHX38 DHX9 DIDO1 DIMT1 DIS3 DKC1 DLD DLG1 DLST DMAP1 DNAJA2 DNAJB11 DNAJB6 DNAJC2 DNAJC7 DNMT1 DPF2 DR1 DRG1 DSN1 DTL DUSP1 DUSP3 DUT E2F6 EBNA1BP2 ECD ECSIT EED EEF1A1 EEF1A2 EEF1D EFTUD2 EGR1 EGR2 EHMT1 EHMT2 EIF2B5 EIF2S1 EIF3A EIF3E EIF3G EIF3K EIF3L EIF4ENIF1 EIF5A EIF6 ELL ELOA ELOB ELOC ELP1 ELP3 EME1 EMG1 ENY2 EP300 EP400 EPC1 EPS15L1 ERCC3 ESD ETS2 EXOSC10 EXOSC4 EXOSC5 EXOSC7 EYA1 EZH1 EZH2 FANCD2 FANCI FBL FBXL3 FBXO3 FBXO32 FBXO5 FBXW7 FCF1 FEN1 FLNA FOS FOXO3 FOXP3 FRG1 FTSJ3 FUS FXR1 FZR1 GAR1 GATA4 GATAD2A GATAD2B GCH1 GET3 GINS1 GINS4 GLI1 GLI2 GLI3 GMNN GNL2 GNL3 GOLPH3 GPBP1 GPS1 GRB2 GRM1 GSK3B GTF2A1 GTF2B GTF2E1 GTF2E2 GTF2F2 GTF2H1 GTF2H2 GTF2H3 GTF3C1 GTF3C3 GTF3C5 GTPBP4 H2AC21 H2AX H2AZ1 HADHA HCFC1 HDAC1 HDAC2 HDAC3 HDAC5 HDLBP HEATR1 HELLS HIPK2 HIRA HMBS HMGA2 HMGB2 HNF1A HNF4A HNRNPA0 HNRNPA1 HNRNPF HNRNPK HNRNPM HNRNPU HNRNPUL2 HP1BP3 HSF1 HSPA2 HSPA4 HSPA8 HSPA9 HUWE1 IARS1 IBTK ID3 IFRD1 IGF2BP1 IGHMBP2 IK IKBKG ILF2 ILF3 IMP3 IMP4 IMPA1 INCENP ING3 INO80 INTS1 INVS IPO4 IPO5 IPO7 IPO9 IRF1 IRF8 ISL1 ITCH ITPR1 JAK2 JARID2 JUNB KAT2A KAT2B KAT5 KDM2B KEAP1 KIF23 KIF4A KIN KLF13 KLF4 KNTC1 KPNA1 KPNA3 KPNA4 KPNA6 KPNB1 KRR1 KRT8 L3MBTL2 LAS1L LBR LDB2 LEO1 LIG1 LIG4 LIN54 LMNA LMNB1 LONP2 LSM2 LSM4 LTV1 LUC7L LUC7L2 LUC7L3 LYAR MAD2L2 MAFB MAGOH MAK16 MALT1 MAP2K1 MAP3K2 MAP3K7 MAPK1 MAPKAPK2 MAPT MARK2 MATR3 MBIP MBTD1 MCL1 MCM2 MCM3 MCM4 MCM5 MCM6 MCM7 MDC1 MDH2 MDM2 MDM4 MDN1 MECP2 MECR MED1 MED14 MED15 MED16 MED17 MED21 MED22 MED23 MED24 MED31 MED4 MED6 MED7 MEF2C MEN1 MGST3 MIS12 MITF MKI67 MLLT3 MMS19 MNT MORC3 MORF4L1 MPHOSPH10 MRE11 MRTO4 MSH2 MSH3 MSH6 MSX2 MTA1 MTAP MTDH MTF2 MTREX MUS81 MUTYH MXD1 MYB MYBBP1A MYC MYH9 MYSM1 NANOG NAT10 NBN NCAPD2 NCAPH NCK1 NCOA2 NCOA3 NCOA6 NCOR1 NDC80 NEDD4 NEK2 NEK9 NEUROD1 NF1 NFATC2IP NFKB2 NFKBIA NFYC NGLY1 NHP2 NIFK NIPBL NKAP NOC3L NOC4L NOL10 NOL6 NOM1 NONO NOP10 NOP14 NOP2 NOP53 NOP58 NOSIP NR1H4 NR3C2 NSD2 NSFL1C NSL1 NSMCE1 NUB1 NUCLEOLIN NUDC NUF2 NUMA1 NUMB NUP107 NUP133 NUP155 NUP160 NUP188 NUP214 NUP37 NUP43 NUP62 NUP85 NUP88 NUP93 NUP98 NUSAP1 NVL NXF1 NXT1 OAS3 OASL OGT OLA1 PABPC1 PABPC4 PAF1 PAK1IP1 PARK7 PARP1 PARP2 PATL1 PAX6 PAXIP1 PBRM1 PCBD1 PCBD2 PCBP1 PCGF1 PCGF2 PCGF5 PCM1 PCNA PDCD11 PDS5B PELO PER1 PES1 PEX1 PEX19 PFDN5 PFN1 PHB2 PHC1 PHF12 PHF5A PIAS1 PIK3R1 PIN1 PITX1 PKNOX2 PLCB4 PLCG1 PLK1 PLRG1 PNO1 POGZ POLA1 POLD1 POLD2 POLD3 POLE POLE3 POLH POLI POLK POLR1A POLR1B POLR1E POLR2A POLR2B POLR2C POLR2D POLR2E POLR2G POLR2H POLR2I POLR2J POLR3E POLR3F POP1 PPAN PPARA PPID PPIE PPIG PPIL1 PPIL2 PPP1CA PPP1CB PPP1R10 PPP1R7 PPP1R9B PPP2CB PPP2R5A PPP3CA PPP5C PRC1 PRDM16 PRDX5 PRKAA1 PRKAG1 PRKDC PRMT5 PRP4K PRPF19 PRPF3 PRPF31 PRPF4 PRPF40A PRPF6 PRPF8 PRUNE1 PSMA1 PSMA2 PSMA5 PSMA6 PSMA7 PSMB1 PSMB2 PSMB3 PSMB4 PSMB5 PSMB6 PSMC1 PSMC2 PSMC3 PSMC4 PSMC5 PSMC6 PSMD9 PSMG2 PTEN PTGES3 PTK2 PTPA PUS1 PWP1 PWP2 RAB3GAP1 RACGAP1 RACK1 RAD18 RAD21 RAD23B RAD50 RAD51 RAE1 RAG1 RAN RANBP2 RANBP9 RANGAP1 RARS1 RBBP4 RBL2 RBM17 RBM19 RBM28 RBM34 RBM39 RCHY1 RCL1 RELA REST REV1 RFC1 RFC2 RFC3 RFC4 RFC5 RHEB RIF1 RING1 RMI1 RMI2 RNF10 RNF11 RNF111 RNF14 RNF2 RNF7 RPA1 RPA2 RPL10 RPL23 RPL3 RPL5 RPL6 RPL9 RPLP0 RPS10 RPS14 RPS24 RPS25 RPS7 RPS9 RRM2 RRN3 RRP12 RRP15 RRP9 RRS1 RSL1D1 RSRC1 RUNX1 RUVBL1 RUVBL2 RXRA RYBP SAE1 SAP130 SART1 SCMH1 SEC13 SEH1L SENP2 SET SETDB1 SETX SF1 SF3A1 SF3A3 SF3B1 SF3B2 SF3B3 SF3B4 SF3B5 SFPQ SGF29 SHC1 SHH SHOC2 SHPRH SIN3A SIN3B SIRT1 SIX1 SKI SKIC8 SKIL SKP2 SLU7 SMAD1 SMAD4 SMAD7 SMARCA1 SMARCA2 SMARCA4 SMARCB1 SMARCC1 SMARCC2 SMARCD1 SMARCD3 SMARCE1 SMC1A SMC1B SMC2 SMC3 SMC4 SMC5 SMC6 SMU1 SMURF1 SMYD1 SMYD3 SNAI1 SND1 SNRNP200 SNRNP27 SNRNP40 SNRNP70 SNRPA1 SNRPB SNRPB2 SNRPC SNRPD1 SNRPD2 SNRPD3 SNRPF SNRPG SNW1 SOCS1 SOCS7 SOD1 SOX2 SP3 SPC24 SPC25 SQSTM1 SRF SRP19 SRP68 SRP72 SRRM1 SRRM2 SRRT SS18L1 SSB SSRP1 STAG1 STAG2 STAM2 STIP1 STK38 STRAP STUB1 SUB1 SUDS3 SUFU SUGT1 SUMO1 SUPT5H SUPT6H SUZ12 SYF2 SYMPK SYNCRIP SYVN1 TAF1 TAF10 TAF13 TAF1A TAF1B TAF1C TAF5 TAF6 TAF7 TARDBP TBL1X TBL1XR1 TBL3 TBP TBX5 TBX6 TCEA1 TCF7L2 TDG TELO2 TET2 TEX10 TFDP1 TFIP11 THOC3 THOC5 THRAP3 THRB TIMELESS TIMM50 TIPIN TLE4 TMEM115 TMF1 TNFAIP3 TNPO1 TNPO3 TOP1 TOP2A TOP2B TOP3A TOPBP1 TPR TPT1 TRIM25 TRIM33 TRIP12 TRIP13 TRIP4 TRRAP TSC2 TSEN2 TSEN34 TSG101 TSR1 TXNL1 U2AF1 U2AF2 UBA2 UBC UBE2A UBE2C UBE2I UBE2N UBE3C UBE4B UBQLN1 UBR5 UBTF UCHL3 UCHL5 UFD1 UHRF1 UIMC1 UMPS UPF1 URB1 USF1 USP2 USP39 USP7 USP8 UTP14A UTP15 UTP18 UTP20 UTP3 UTP6 UXT VDR VEZF1 VHL VPS25 VPS36 VPS72 WAPL WASL WDR18 WDR3 WDR33 WDR43 WDR5 WDR75 WDR82 WEE1 WRNIP1 WWP2 XAB2 XIAP XPA XPC XPO1 XPO4 XPO5 XPO7 XPOT XRCC5 XRCC6 XRN2 YAF2 YBX1 YBX2 YEATS4 YY1 ZBTB11 ZBTB16 ZBTB43 ZC3H15 ZC3HAV1 ZCCHC8 ZEB1 ZFR ZW10 ZWINT

Column: pone.0130743.s008.xls-Top_15-Unnamed_9
Genes (960): ABCF2 ABL1 ACTB ACTG1 ACTL6A ACTN1 ACTN2 ACTN4 ACTR1A ACVR1 ADCY5 AGO2 AHI1 AHNAK AIFM1 AKT1 ALX4 ANAPC1 ANAPC13 ANAPC16 ANAPC2 ANAPC4 ANAPC5 ANAPC7 ANP32B ANXA2 AP2A1 AP2A2 AP2B1 AP2M1 APC APH1A APH1B APP AR ARHGEF2 ARHGEF7 ARID1A ARID1B ASAP1 ASH2L ATAD3A ATF2 ATF4 ATF7IP ATM ATP1A1 ATP5F1A ATXN2 ATXN3 AURKA AURKB AXIN1 BACH1 BAX BCL10 BCL2 BCL2L11 BCL7B BCLAF1 BCOR BCR BICDL1 BICDL2 BIRC2 BIRC3 BMAL1 BMI1 BMPR1B BMPR2 BRCA1 BTRC BUB1 BUB1B BUD13 C1QBP CACYBP CALM1 CANX CAPZA1 CAPZB CARM1 CASP3 CAV1 CAV3 CBL CBLB CBX1 CBX2 CBX3 CBX5 CBX7 CCDC15 CCNA2 CCNB1 CCNB1IP1 CCND1 CCND3 CCNE1 CCT2 CCT3 CCT5 CCT7 CD2AP CD40 CDC16 CDC20 CDC23 CDC26 CDC27 CDC37 CDC42 CDC5L CDCA5 CDCA8 CDH1 CDH2 CDK1 CDK2 CDK4 CDK6 CDKN1A CDKN1B CDKN2A CEBPA CEBPB CEP152 CEP170 CEP290 CEP350 CEP55 CEP72 CEP76 CERS2 CFLAR CFTR CHD4 CHUK CIITA CISH CITED4 CKAP5 CLOCK CLP1 CLTC CNOT3 COL1A1 COPA COPS2 COPS3 COPS5 COPS6 COPS8 CPNE1 CPNE2 CPNE4 CREB1 CREB3L4 CREBBP CRK CRKL CRY1 CRY2 CSDE1 CSF1R CSNK1E CSNK2A1 CTBP1 CTBP2 CTCF CTNNA1 CTNNB1 CTNND1 CTR9 CTTN CUL1 CUL2 CUL3 CUL4A CUL5 CYLD DAB1 DAB2 DAP3 DARS1 DAXX DCTN1 DCTN2 DCTN3 DCX DDB1 DDX17 DDX21 DDX5 DGKZ DHX9 DKK1 DLG1 DLG3 DLG4 DLL1 DLX1 DLX5 DMAP1 DMD DMRT2 DNAJA1 DNM1 DNMT1 DNMT3A DNMT3B DOK1 DPF2 DPYSL2 DTL DVL1 DVL2 DYNC1H1 DYNC1I1 DYNLL1 E2F1 EDC4 EED EEF1A1 EEF1A2 EEF1D EEF2 EGFR EHMT2 EIF2S2 EIF3A EIF4A1 EIF4E ELOB ELOC EMX1 ENAH ENO1 EP300 EP400 EPC1 EPRS1 EPS15 EPS15L1 ERBB2 ERCC8 ERH ESR1 ESRRB EWSR1 EYA1 EZH2 FBXO32 FBXW7 FCHO2 FHL2 FLNA FLOT1 FOS FOXP1 FOXP3 FUS FYN FZR1 GAB2 GATA1 GATA4 GATA6 GATAD2A GATAD2B GLI1 GLI2 GLI3 GMEB2 GMNN GNAI2 GNAI3 GNAO1 GNB1 GNB2 GNL3 GPS1 GRAP2 GRB2 GRIA1 GRIA2 GRIN1 GRIN2A GRIN2B GRIP1 GRK2 GSK3A GSK3B GTF2A1 GTF2A1L GTF2E1 GTF2E2 GTF3C1 GTPBP4 GZMB H1-1 H1-2 H2AC20 H3-3A H4C16 HAUS1 HAUS4 HAUS6 HAUS8 HCFC1 HDAC1 HDAC2 HDAC3 HDAC4 HDAC5 HDAC6 HIF1A HIPK2 HIRA HMGA1 HNF1A HNRNPA0 HNRNPAB HNRNPF HNRNPH2 HNRNPK HNRNPM HNRNPU HOMER1 HOMER2 HOMER3 HOXA1 HOXA11 HOXA2 HOXA9 HOXB8 HOXD12 HSD17B12 HSP90AA1 HSP90AB1 HSP90B1 HSPA1B HSPA2 HSPA4 HSPA5 HSPA8 HSPA9 HSPB1 HSPD1 HSPH1 HTRA2 HTT HUWE1 HYOU1 ID3 IFT88 IGHMBP2 IKBKB IKBKG IKZF1 INPP5D INSR INVS IQCB1 IQGAP1 IRAK1 IRF7 IRF9 IRS1 ISL2 ITCH ITPR1 ITSN1 ITSN2 JAK1 JAK2 JARID2 JDP2 JUN JUP KAT2A KAT2B KAT5 KAT8 KDM1A KDM2B KDM4C KEAP1 KHDRBS1 KIF1C KIF23 KIT KNL1 KPNA2 KPNB1 KRT1 KRT10 KRT14 KRT16 KRT5 KRT8 KSR1 L3MBTL2 LASP1 LCK LDB1 LDB2 LDB3 LEF1 LEO1 LHX9 LIMS1 LIN54 LIN7C LIPC LMNA LPXN LRP6 LRRC41 LRRK2 LUC7L LUC7L2 LUC7L3 LYN MAD2L1 MAD2L2 MAP1LC3A MAP2K1 MAP2K3 MAP2K4 MAP2K7 MAP3K1 MAP3K5 MAP3K7 MAPK1 MAPK13 MAPK14 MAPK3 MAPK8 MAPKAPK2 MAPT MARCKS MATR3 MAU2 MAX MBD3 MBP MCL1 MDM2 MDM4 MECP2 MED16 MED21 MEF2C MEIS1 MEIS2 MELK MEN1 MIB1 MIS12 MITF MIXL1 MKI67 MKS1 MORF4L1 MPRIP MRPL41 MRPS7 MSX1 MTA1 MTA2 MTA3 MTF2 MTOR MYB MYBBP1A MYC MYD88 MYH10 MYH9 MYO1E MYO5A MYOCD MYOD1 MZT1 NACA NACC1 NANOG NARS1 NBR1 NCK1 NCK2 NCOA1 NCOA2 NCOA3 NCOR1 NCOR2 NCSTN NDC80 NDE1 NDEL1 NDN NEDD4 NEDD4L NEK9 NEURL2 NF1 NFE2 NFE2L2 NFKB1 NFKB2 NFKBIA NGFR NIFK NKX2-1 NKX2-5 NONO NOP56 NOTCH1 NPHP1 NPHP3 NPHP4 NPM1 NR0B1 NR0B2 NR1H3 NR1I3 NR3C1 NR5A1 NRIP1 NSD2 NSUN2 NUB1 NUCLEOLIN NUMB NUP107 NUP188 NUP214 NUP62 NUP88 NUP98 NXF1 OAS3 OASL OGT ORC1 OTX2 PABPC1 PABPC4 PAFAH1B1 PAK1 PARD6A PARK7 PARP1 PATJ PAWR PAX3 PAX6 PBRM1 PBX1 PBX2 PBX3 PBX4 PCBD1 PCBP1 PCGF2 PCNA PCP2 PDS5A PER1 PER2 PFN1 PFN2 PHB2 PHC1 PHC2 PHF20 PIAS1 PIAS2 PIAS3 PIK3R1 PIN1 PKM PKNOX1 PLCB1 PLCG1 PLEC PLK1 PML POC1B POLR2A POLR2B POLR2I PORCN POU2F1 POU5F1 PPARA PPARD PPARG PPARGC1A PPIA PPP1CA PPP1CB PPP1CC PPP1R10 PPP1R12A PPP2CA PPP2CB PPP2R1A PPP3CA PPP5C PRKAA1 PRKACA PRKACB PRKCA PRKCB PRKCD PRKCE PRKCZ PRKDC PRKN PRMT1 PRMT5 PRNP PRPF8 PSEN1 PSEN2 PSMA2 PSMC5 PSMD2 PSMD4 PTGES3 PTK2 PTK2B PTPN11 PTPN6 PTPRQ PURA PXN RAB3A RAC1 RAC2 RACK1 RAD21 RAD23B RAF1 RAG1 RAI14 RAN RANBP2 RANGAP1 RARA RASD2 RASSF1 RB1 RBBP4 RBBP5 RBBP7 RBCK1 RBM39 RBPJ RBX1 RCN1 RECQL4 RELA REST RHEB RHEBL1 RHOA RIF1 RING1 RIPK1 RNF11 RNF111 RNF123 RNF14 RNF2 RNF41 RNF7 RNH1 RPA2 RPGRIP1L RPL10 RPL10A RPL11 RPL12 RPL14 RPL18 RPL18A RPL19 RPL21 RPL22 RPL23 RPL24 RPL27 RPL27A RPL3 RPL32 RPL34 RPL35 RPL36A RPL36AL RPL37A RPL4 RPL5 RPL6 RPL7 RPL7A RPL8 RPLP0 RPLP1 RPLP2 RPS11 RPS14 RPS17 RPS2 RPS23 RPS24 RPS25 RPS26 RPS27A RPS27L RPS3 RPS5 RPS6 RPS6KB1 RPS9 RRAS2 RRBP1 RRP1B RUNX1 RUNX2 RUVBL1 RUVBL2 RXRA RXRG RYBP RYK SALL1 SALL4 SAP18 SASS6 SERBP1 SERTAD1 SET SETDB1 SF1 SF3A1 SFPQ SFRP1 SFRP2 SGO2 SGPL1 SH2B2 SH3KBP1 SHARPIN SHC1 SHCBP1 SHH SHOC2 SIAH2 SIN3A SIN3B SIRT1 SIRT2 SIX1 SKIL SKP1 SKP2 SLC25A3 SLC25A5 SLC34A1 SMAD1 SMAD2 SMAD3 SMAD4 SMAD5 SMAD6 SMAD7 SMAD9 SMARCA2 SMARCA4 SMARCA5 SMARCB1 SMARCC1 SMARCC2 SMARCD1 SMARCD3 SMARCE1 SMC1A SMC3 SMC6 SMURF1 SMURF2 SNAP25 SNCA SNU13 SNW1 SOCS1 SOCS2 SOCS3 SOCS6 SOD1 SORBS1 SORBS2 SOS1 SOX10 SOX2 SOX8 SP1 SP3 SPAG5 SPATA24 SPI1 SPRY2 SQSTM1 SRC SRF SRP68 SRP72 SRRM1 SRSF1 SRSF3 SRSF6 SRY SSB SSBP1 SSBP2 SSBP3 SSBP4 STAG2 STAT1 STAT3 STAT5A STK38 STUB1 STX1A STX7 STXBP1 SUFU SUMO1 SUMO2 SUPT5H SUZ12 SYK SYNCRIP SYP TAL1 TARDBP TAX1BP1 TBK1 TBP TBX21 TCF12 TCF3 TCF4 TCP1 TET1 TET2 TFAP2A TFCP2L1 TGFBR1 THRAP3 THRB TIMELESS TLE1 TLE4 TLE6 TLR4 TLX3 TMOD3 TMSB4X TNF TNFAIP3 TNFRSF1A TOP2A TOP3A TOX3 TP53 TPM1 TPR TRAF1 TRAF2 TRAF3 TRAF3IP2 TRAF4 TRAF6 TRIM24 TRIM25 TRIM28 TRIM32 TRIM35 TRIM63 TRIM69 TRIM71 TRRAP TSG101 TUBA1A TUBA1B TUBB TUBB2B TUBB3 TUBB4B TUBG1 TUBGCP2 TUBGCP3 UBA1 UBB UBC UBE2D1 UBE2D3 UBE2I UBE2L3 UBE2N UBP1 UBQLN1 UBTF UHRF1 USP2 USP8 VAMP2 VAV1 VCP VEZF1 VHL VIM VPS11 VPS16 VPS18 WAS WDR5 WNT1 WNT3A WSB1 WWP2 WWTR1 XIAP XPO1 YAP1 YBX1 YBX2 YBX3 YWHAB YWHAE YWHAG YWHAH YWHAQ YWHAZ YY1 ZAP70 ZBTB11 ZBTB16 ZDHHC6 ZFP42 ZFPM1 ZMYM2 ZNF219 ZNF292 ZW10 ZWINT
